Paper: PMC12721081
Gene lists read by software from the paper's tables and supplementary files (Rummagene). Names were converted to human gene symbols, whatever the organism studied; row order is not kept.

Column: supp_bbaf674.pdf-15-Unnamed_0
Genes (6): HLA-DQA1, CD37, TNFRSF13C, CD53, FDCSP, DEF6

Column: supp_bbaf674.pdf-15-Unnamed_1
Genes (7): LTB, CR2, ARHGAP45, SPIB, RAC2, ARHGAP4, EVL

Column: supp_bbaf674.pdf-15-Unnamed_2
Genes (6): TBC1D10C, CORO1A, BLK, TMSB4X, CXCL13, CD22

Column: supp_bbaf674.pdf-15-TLS_50_Genes
Genes (7): TMC8, CD79B, CXCR4, LTF, ARHGEF1, POU2AF1, RASAL3

Column: supp_bbaf674.pdf-15-Unnamed_3
Genes (6): TXNIP, INPP5D, NCF1, CD52, TRAF5, CCL21

Column: supp_bbaf674.pdf-15-Unnamed_4
Genes (7): CD79A, PTPN6, OGA, CD19, RNASET2, TRAF3IP3, MS4A1

Column: supp_bbaf674.pdf-15-Unnamed_5
Genes (7): ARHGAP9, LIMD2, ATP2A3, HLA-DQB1, RASGRP2, CCL19, FCRL3

Column: supp_bbaf674.pdf-16-Unnamed_0
Genes (12): ARHGEF1, RPS13, LAT, NCOR2, RNASE1, CCL21, ATP2A3, GSTP1, CCL18, RPS28, CD79B, HLA-DPA1

Column: supp_bbaf674.pdf-16-Unnamed_1
Genes (13): RPL7A, FAU, RPL3, SYTL1, RPL29, CD44, CD52, TCF7, RPS3A, TIGIT, RPL10, RPS29, CXCR4

Column: supp_bbaf674.pdf-16-Unnamed_3
Genes (12): CD37, CORO1A, HCST, LTB, RPL13, RAC2, GZMK, TMC8, CD3E, PLEKHO1, RPLP2, ISG20
